Paper: PMC7076545
Source: Rummagene, which extracts columns of genes from supplementary tables. Genes are given as human symbols even where the study used another organism, and not in the table's order.

Column: pharmaceutics-12-00117.nxml--Enzyme
Caption: to study the metabolism of these substrates and the enzyme-specific metabolites is presented in **Table 1**  List of substrates and the in vitro and/or ex vivo systems used to study metabolism in the present study. Legend: ATII, alveolar type II; FMO, flavin-containing monooxygenases; IPRL, isolated perfused rat lungCYP2J2CYP1A2FMOCYP2D6CYP2B6CYP2E1CYP1B1CYP3A4/5CYP2C8CYP2C9CYP2C19
Genes (9): CYP1A2, CYP2B6, CYP2C19, CYP2E1, CYP2C8, CYP1B1, CYP2J2, CYP2C9, CYP2D6
